Source: Rummagene, which extracts columns of genes from supplementary tables. Genes are given as human symbols even where the study used another organism, and not in the table's order.

Genes (6): ITGB8, ITGB5, ITGB1, ITGB3, ITGB6, ITGAV
Column: v1.xml-Table_1-Database

Paper: PMC13547200
